Paper: PMC4263716
Source: Rummagene, which extracts columns of genes from supplementary tables. Genes are given as human symbols even where the study used another organism, and not in the table's order.

Column: pone.0114862.s004.xlsx-TF_miRNA_PJ_005-Table_S1_List_of_54_growth-related_genes_in_the_network
Caption: CW and CL (S2 Figure). Additionally, a second cluster analysis considering only 54 genes (**S1 Table**)  List of 54 growth-related genes in the network. (XLSX)  Click here for additional data file
Genes (53): MEN1, NDUFS4, BLK, CLDN16, AGL, PRDM16, ATRN, ARHGEF16, ROS1, CD44, HOXB13, AGPS, PPARG, ELP1, SLCO2A1, SLC5A1, ATP6V0A2, ACVR1B, EFEMP1, PRKCB, RPS6KA2, PDE11A, NOS1, HSPG2, RHO, RYK, LTBP1, FER, FOXO1, FRS2, FGF6, NDUFA10, PAK5, PTK2B, BNIPL, RASGRF2, SEMA4A, HEG1, CEP164, FANCD2, ADCY2, CREG1, TIAM2, PRKCE, WNT7A, ADCY1, PDSS1, MT3, NDRG3, CHD7, SDCCAG8, MATN3, WDR11

Column: pone.0114862.s004.xlsx-Full1-MEN1
Caption: CW and CL (S2 Figure). Additionally, a second cluster analysis considering only 54 genes (**S1 Table**)  List of 54 growth-related genes in the network. (XLSX)  Click here for additional data file
Genes (53): CHD7, ELP1, ATRN, FOXO1, PDE11A, AGPS, PTK2B, HEG1, CD44, ELF1, ATP6V0A2, RASGRF2, NOS1, BNIPL, FANCD2, ROS1, PRDM16, PRKCE, ADCY2, MT3, NDRG3, RYK, FGF6, SLCO2A1, SDCCAG8, CEP164, PDSS1, BLK, ACVR1B, HOXB13, RHO, PPARG, CLDN16, NDUFA10, WNT7A, LTBP1, SEMA4A, EFEMP1, FER, PRKCB, ARHGEF16, PAK5, HSPG2, CREG1, SLC5A1, NDUFS4, TIAM2, RPS6KA2, MATN3, WDR11, AGL, FRS2, ADCY1

Column: pone.0114862.s005.xlsx-TF_miRNA_PJ_005-Table_S2_List_of_142_regulators_transcription_factors_and_miRNAs_identified_within_the_list_of_associated-genes
Caption: Within the 1,703 associated-genes, a total of 142 putative regulators (**S2 Table**)  List of 142 regulators (transcription factors and miRNAs) identified within the list of associated-genes. (XLSX)  Click here for additional data file
Genes (123): RB1, RFX5, NCOA7, ELF5, KCNIP3, ERCC3, GTF2H3, KDM7A, EHMT2, EP300, PTGER3, HOXB13, NR2F2, TRRAP, DBX1, PRDM15, MDFIC, ZKSCAN8, ST18, MAFF, OTX2, GTF3C5, CERS5, TFAP2D, CREG1, LHX6, ELOA, TCF7L2, DDX54, ETV6, NPAS2, NR2C2, RORC, TEAD1, DDX20, TCEA1, EPAS1, NRBF2, GATA4, GLIS3, CUX1, FOXN3, L3MBTL3, CREB3L1, ELF1, DMRT1, TBPL2, MED19, CUX2, TCF23, TADA3, ATF6, BAZ1A, CNOT1, TCERG1, HEYL, E2F7, PPARG, ZNF488, MEF2D, MTF2, BMAL2, ASXL2, CREB5, TP63, PHC3, YBX3, NR1H4, WWTR1, DDX21, ZFPM2, TFEC, BRPF1, PARP1, GRAP2, ELL2, SMARCA5, CITED2, CHCHD3, BMAL1, ZNF367, NPAS4, YBX1, CHD1, PTH, HMGA2, GABPB2, HNF1A, TOX, ESRRG, HMBOX1, RFX4, NCOR1, E2F6, PRDM16, ERG, BTAF1, NPAS3, JMJD1C, TRERF1, RLF, MECOM, ARNT, SNAPC3, MED28, CREB3, KDM5B, TLX1, ZBTB48, AKNA, ATF6B, CERS2, NR5A1, TAF2, HTATIP2, UHRF1, BMPR1A, BHLHE22, BCL9, ZFP42, MYB, MEN1, FOXO1
